Paper: PMC9154797
Source: Rummagene, which extracts columns of genes from supplementary tables. Genes are given as human symbols even where the study used another organism, and not in the table's order.

Column: IPHB_60_2067568.nxml--Gene_name
Caption: screening criteria, 24 hub targets of LUP were obtained. The results are shown in **Table 2**  Topological analysis of core targets in ‘lupenone -target-disease’ networkINSTP53TNFSRCESR1JUNPTGS2HSP90AA1CTNNB1MTORARMAPK14IL10SIRT1PIK3CAIL4KITRELAHIF1AEDN1PIK3R1MDM2AGTCRP
Genes (24): AGT, AR, CRP, CTNNB1, EDN1, ESR1, HIF1A, HSP90AA1, IL10, IL4, INS, JUN, KIT, MAPK14, MDM2, MTOR, PIK3CA, PIK3R1, PTGS2, RELA, SIRT1, SRC, TNF, TP53
